Paper: PMC11339726
Source: Rummagene, which extracts columns of genes from supplementary tables. Genes are given as human symbols even where the study used another organism, and not in the table's order.

Column: ac4c02051_si_001.pdf-0-Unnamed_2
Genes (30): CEP170 EIF2D EIF4G2 EIF4G3 GAPVD1 GBF1 KIF1B KRT18 LARP1 LMNB1 MATR3 MCMBP NASP NUMA1 PAK2 PARP1 PLXNB2 PRPSAP2 SEC16A SH3PXD2B SMARCA4 SMARCA5 SPAG9 TMPO TSR1 U2SURP UBE2O VIM ZC3H13 ZC3H4

Column: ac4c02051_si_001.pdf-1-Gene_names
Genes (32): AIMP1 AKAP12 AKT2 ATP5F1A BMS1 CAD CAMSAP1 CAMSAP2 CDC42BPA DNMBP DNMT1 DSG2 FXR1 HDGF INTS3 MICAL3 MPDZ MPRIP NEMF NOP2 PFKM POLR2B PRRC2B PTPN12 RAPGEF1 RPN1 RTN3 SCRIB TRIP12 TUT4 WDR44 ZFYVE16

Column: ac4c02051_si_001.pdf-2-Gene_names
Genes (21): CEP131 DDX21 EHBP1L1 ESF1 ESYT1 IARS2 KIF15 KIF21A LAS1L LIMCH1 LMO7 MIA2 MYBBP1A PALM2AKAP2 PDS5B PHF3 PIK3C3 PPWD1 SMC3 TBC1D23 ZDHHC5
